Paper: PMC12221931
Gene lists read by software from the paper's tables and supplementary files (Rummagene). Names were converted to human gene symbols, whatever the organism studied; row order is not kept.

Column: Supplementaryfile1.xlsx-Supplementary_Table_1-Supplementary_Table_1_Macrophage_enrichment_scores_of_37_cases_that_are_related_to_phagocyte_factors
Genes (37): AIF1, C1QA, C5AR1, CCL2, CCL3, CD300A, CD300LF, CD74, CD84, CST7, DOCK2, FCER1G, FCGR2B, FCN1, FPR2, GAS6, HAVCR2, HCK, IL15RA, IL2RB, IL2RG, IL6, ITGAL, ITGAM, ITGB2, NCKAP1L, PIK3R5, PTPRC, RAB31, SIRPA, SLC11A1, SPI1, TGM2, TLR1, TREM2, TYROBP, VSIG4

Column: Supplementaryfile1.xlsx-Supplementary_Table_2-Supplementary_Table2_200_phagocytosis_regulatory_genes_screened_by_survival_analysis
Genes (201): ABCA7, ABI1, ACTR2, ACTR3, ADIPOQ, AGER, AHSG, AIF1, AIFM1, ALAD, ALOX15, APOA1, APOA2, APP, APPL1, APPL2, ARPC2, ARPC3, ARPC4, ATG3, ATG5, ATM, BCL6, BCR, C1QA, C2, C3, C4A, C4B, C5AR1, CAB39, CALR, CAMK1D, CCL2, CCL3, CD200, CD300A, CD300LF, CD36, CD47, CD74, CD84, CD93, CEBPA, CLEC7A, CLU, CNN2, COLEC11, CSF2, CSK, CST7, CTSC, CX3CL1, CX3CR1, CYBA, CYFIP1, DNM2, DOCK2, DYSF, EDN2, F2RL1, FCER1G, FCGR2B, FCN1, FCN2, FCN3, FDX1, FGR, FOXO1, FOXP1, FPR2, GAS6, GATA2, GFI1, GNAI2, GPR137B, GRN, HAMP, HAVCR2, HCK, HECTD1, HMGB1, HSPD1, ICAM1, ID1, IFI35, IFNG, IFNGR1, IFNGR2, IL10, IL15, IL15RA, IL1B, IL2RB, IL2RG, IL33, IL33R, IL4R, IL6, ITGA2, ITGAL, ITGAM, ITGAV, ITGB2, JAK2, JMJD6, JUN, JUND, KLF6, LBP, LDLR, LMAN2, LRFN5, LRRC15, LRRK2, LYAR, MAPT, MERTK, MFGE8, MFHAS1, MGAT1, MIF, MUC1, MUC12, MYO18A, MYO9B, NCKAP1L, NDUFS2, NDUFV1, NHLRC2, NMI, NOD2, NR1H3, NUBPL, OLFM4, PDE12, PIK3R5, PJA2, PLA2G10, PLA2G3, PLA2G4A, PLA2G5, PLCG2, PLSCR1, PODXL, POU2F2, PRKCE, PTPRC, PTX3, PYCARD, QPCTL, RAB27A, RAB31, RAC1, RHOH, RORA, RRAGA, RTN4IP1, SBNO2, SCARB1, SFTPD, SHPK, SIRPA, SIRPG, SLC11A1, SLC39A9, SNCA, SNX3, SOD1, SPACA3, SPHK1, SPI1, SPTLC2, STARD7, STK4, SUCNR1, SYK, SYT11, SYT7, TGM2, THBS1, TICAM1, TLR1, TLR2, TLR3, TLR4, TLR6, TM2D1, TM2D2, TM2D3, TNF, TNIP2, TREM2, TRPV1, TUB, TYROBP, VSIG4, WASF2, WDR81, WNT5A, ZC3H12A

Column: Supplementaryfile1.xlsx-Supplementary_Table_4-Supplementary_Table4_1696_DEGs_by_differential_gene_expression_analysis
Genes (1821): A2M, AADAT, ABAT, ABCC3, ABCC4, ABI3, ABI3BP, ACOT9, ACOX2, ACOXL, ACP5, ACP6, ACSL5, ACTA2, ACTB, ACTC1, ACTG2, ACTN1, ACVRL1, ADA, ADAM12, ADAM19, ADAMDEC1, ADAMTS14, ADAMTS2, ADAMTS4, ADAMTS9, ADAMTSL4, ADCY7, ADH1C, ADORA1, ADORA3, ADRA2A, AEBP1, AFAP1L2, AGR2, AGT, AIF1, AIM2, AKR1B10, AKR1C2, AKR1C3, AKT3, ALDH1A1, ALDH1L1, ALDH1L2, ALDH2, ALDH4A1, ALDH5A1, ALDOC, ALOX5AP, ALPK2, ANGPTL2, ANKRD29, ANKRD50, ANPEP, ANTXR1, ANTXR2, ANXA1, ANXA10, ANXA2, ANXA3, ANXA5, ANXA6, ANXA9, AOAH, AOX1, AP1G2, AP1S2, APBB1IP, APCDD1L, APOBEC3A, APOC1, APOE, APOL3, AQP3, AQP9, ARHGAP15, ARHGAP22, ARHGAP24, ARHGAP25, ARHGAP30, ARHGAP4, ARHGAP9, ARHGEF19, ARID5A, ARL14, ARL4C, ARRB2, ARSJ, ASB2, ATF7IP2, ATOH8, ATP10B, ATP1A4, ATP2C2, ATP8B1, ATP8B2, ATP8B4, AXL, AZGP1, B2M, B3GALNT1, BAMBI, BASP1, BATF2, BATF3, BCAS1, BCAT1, BCAT2, BCKDHB, BCL2A1, BCL3, BDKRB2, BEX4, BGN, BHMT, BIN1, BIRC3, BLVRA, BMP1, BMP2, BMP3, BMP7, BNC1, BNC2, BNIPL, BOC, BST2, BTBD16, BTG2, BTK, BTN3A1, BTN3A2, BTN3A3, C14orf132, C1QA, C1QB, C1QC, C1QTNF1, C1R, C1S, C1orf116, C1orf162, C1orf54, C2, C2orf15, C3, C3AR1, C4A, C4B, C5AR1, C6orf141, C6orf15, C7, CA12, CA9, CAB39L, CALCRL, CALD1, CALML5, CALU, CAMK1G, CAMK2N1, CAP2, CAPN13, CAPN2, CAPN5, CAPN9, CAPNS2, CAPS, CASP1, CASP14, CASQ1, CASQ2, CAV1, CAV2, CBLC, CBR4, CCDC102A, CCDC3, CCDC8, CCDC80, CCL11, CCL13, CCL18, CCL19, CCL2, CCL20, CCL21, CCL22, CCL23, CCL24, CCL3, CCL3L3, CCL4L2, CCL5, CCL7, CCL8, CCNA1, CCND2, CCR1, CCR2, CCR4, CCR5, CD109, CD14, CD163, CD19, CD1C, CD1D, CD2, CD200, CD209, CD24, CD247, CD248, CD27, CD274, CD28, CD300A, CD300C, CD300LF, CD33, CD36, CD37, CD38, CD3D, CD3E, CD3G, CD4, CD44, CD48, CD5, CD52, CD53, CD6, CD69, CD7, CD70, CD72, CD74, CD79A, CD79B, CD80, CD82, CD83, CD84, CD86, CD8A, CD93, CD96, CD99L2, CDA, CDC25B, CDC42EP1, CDC42EP5, CDC50B, CDCA5, CDH1, CDH11, CDH2, CDH23, CDH26, CDH3, CDH5, CDK6, CDKN2A, CDKN2B, CDKN3, CEACAM5, CEACAM6, CEBPA, CEBPB, CERCAM, CERK, CES1, CFB, CFD, CFH, CFI, CFL2, CGN, CH25H, CHI3L2, CHMP4C, CHN1, CHP2, CHRDL1, CHRDL2, CHST7, CHSY3, CIITA, CILP, CKMT1A, CKMT1B, CLC, CLCA2, CLCA4, CLCF1, CLDN11, CLDN23, CLDN4, CLDN5, CLEC10A, CLEC11A, CLEC2B, CLEC5A, CLEC7A, CLIC2, CLIC3, CLIC4, CLIC6, CLIP3, CMKLR1, CMPK2, CMTM3, CNGA1, CNN1, CNN3, CNTN1, CNTN3, COL10A1, COL11A1, COL12A1, COL14A1, COL15A1, COL16A1, COL18A1, COL1A1, COL1A2, COL3A1, COL4A1, COL4A2, COL5A1, COL5A2, COL5A3, COL6A1, COL6A2, COL6A3, COL7A1, COL8A1, COL8A2, COLEC12, COMP, COPZ2, CORO1A, CORO1C, COTL1, COX7A1, COXFA4L3, CPA3, CPA4, CPE, CPNE8, CPVL, CPXM1, CPXM2, CR2, CRB3, CRH, CRISPLD2, CROT, CRTAC1, CRYAB, CSDC2, CSF1R, CSF2, CSF3, CSF3R, CSGALNACT1, CST7, CTHRC1, CTLA4, CTSB, CTSC, CTSE, CTSG, CTSK, CTSS, CTSZ, CUEDC1, CX3CL1, CXADR, CXCL1, CXCL10, CXCL11, CXCL12, CXCL13, CXCL16, CXCL2, CXCL5, CXCL6, CXCL9, CXCR3, CXCR4, CXCR6, CYB5A, CYBB, CYBRD1, CYGB, CYP1A1, CYP1B1, CYP24A1, CYP26B1, CYP27A1, CYP2J2, CYP3A5, CYP4B1, CYP4F11, CYP4F12, CYP4F22, CYP4F3, CYP4F8, CYTL1, DAB2, DACT1, DACT3, DAPK1, DCBLD2, DCN, DDR2, DDX60, DEFB1, DEGS1, DEGS2, DENND2D, DEPDC7, DERL3, DES, DGAT2, DHCR24, DHRS2, DHRS3, DHRS9, DIO2, DIXDC1, DKK2, DKK3, DKK4, DLX5, DNAJA4, DNAJB5, DNASE1L3, DOCK10, DOCK11, DOCK2, DOK2, DOK3, DPP4, DPT, DPYD, DPYSL2, DPYSL3, DQX1, DSC2, DSC3, DSE, DSG3, DUOX1, DUOX2, DUOXA1, DUSP1, DUSP2, DYSF, EBF1, EBI3, ECM1, ECM2, EDIL3, EDN1, EDNRA, EEF1A2, EFEMP1, EFEMP2, EFHD1, EFNB2, EFS, EGFR, EGR1, EGR2, EGR3, EHD2, EHF, EIF5A2, ELF3, ELF5, ELK3, ELMO1, ELMO3, ELN, ELOVL5, ELOVL6, EMILIN1, EMILIN2, EMP1, EMP3, EMX2, ENG, ENPP2, ENPP5, ENTPD1, ENTPD3, EOMES, EPB41L2, EPB41L3, EPDR1, EPGN, EPHA3, EPHB6, EPN3, EPS8L3, EPSTI1, EPYC, ERBB3, EREG, ERN2, ESPN, ETS1, ETV5, EVI2A, EVI2B, EVPL, F13A1, F2R, F2RL2, F3, FA2H, FAAH, FABP4, FABP5, FABP6, FAM110C, FAM20A, FAM20C, FAM3B, FAM3D, FAM43A, FAP, FAS, FASLG, FBLN1, FBLN2, FBLN5, FBN1, FBN2, FBP1, FBXO27, FBXO32, FCER1A, FCER1G, FCGR1A, FCGR2A, FCGR2B, FCGR3A, FCGR3B, FCN1, FCRLB, FERMT2, FERMT3, FGD2, FGD3, FGD6, FGF7, FGFBP1, FGFR1, FGFR3, FGL2, FGR, FHL1, FIBIN, FILIP1L, FKBP10, FKBP5, FLI1, FLNA, FLNC, FLRT3, FMNL2, FMO1, FMO3, FMOD, FN1, FNBP1, FNDC1, FOLR2, FOS, FOSB, FOSL1, FOXA1, FOXD1, FOXF1, FOXJ1, FOXP3, FOXQ1, FPR1, FPR2, FPR3, FREM2, FRMD4B, FSCN1, FSTL1, FSTL3, FTL, FUT3, FXYD3, FXYD4, FXYD5, FXYD6, FYN, FZD2, G0S2, GAB3, GABBR2, GABRP, GADD45B, GAL, GAL3ST4, GALNT10, GALNT6, GAS1, GAS6, GAS7, GATA2, GATA3, GATA6, GBGT1, GBP1, GBP4, GBP5, GBP6, GCLC, GCNT1, GDF15, GDPD2, GDPD3, GEM, GFI1, GFOD1, GFPT2, GGT5, GGT6, GIMAP1, GIMAP2, GIMAP4, GIMAP6, GIMAP7, GIMAP8, GJA4, GJA5, GJB2, GJB6, GKN1, GLB1L2, GLIPR1, GLRX, GLT8D2, GMFG, GNA12, GNB4, GNG11, GNG2, GNG4, GNGT2, GNLY, GOLGA8A, GOLT1A, GPBAR1, GPC3, GPC6, GPD1L, GPNMB, GPR132, GPR15LG, GPR160, GPR27, GPR34, GPR65, GPR68, GPR84, GPRC5C, GPRIN3, GPSM3, GPX2, GPX3, GRB7, GREM1, GRHL1, GRHL3, GRK5, GSN, GSTA1, GSTM1, GSTM2, GSTM3, GSTO2, GTSF1, GUCA2A, GYPC, GZMA, GZMB, GZMH, GZMK, GZMM, HAPLN3, HAS2, HAS3, HAVCR2, HBEGF, HCK, HCLS1, HCST, HDC, HEG1, HEPH, HERC5, HERC6, HES2, HEYL, HFE, HHEX, HIC1, HK3, HLA-A, HLA-B, HLA-C, HLA-DMA, HLA-DMB, HLA-DOA, HLA-DOB, HLA-DPA1, HLA-DPB1, HLA-DQA1, HLA-DQB1, HLA-DQB2, HLA-DRA, HLA-DRB1, HLA-DRB5, HLA-E, HLA-F, HLA-G, HMGA2, HMGCS2, HMOX1, HOXB3, HOXB5, HOXB6, HOXB8, HOXD13, HPGD, HPSE, HS3ST3A1, HS6ST2, HSD11B1, HSD17B2, HSD17B6, HSPA12B, HSPB6, HSPB7, HTRA1, HTRA3, HVCN1, ICA1, ICAM1, ICOS, ID1, ID2, ID4, IDH1, IER3, IFI16, IFI27, IFI30, IFI35, IFI44, IFI44L, IFI6, IFIH1, IFIT1, IFIT2, IFIT3, IFIT5, IFITM1, IFITM2, IFITM3, IFNG, IGF2, IGF2BP2, IGF2BP3, IGFBP5, IGFBP6, IGFBP7, IGFL2, IGLL1, IGSF21, IGSF6, IKZF1, IKZF2, IL10RA, IL11, IL12RB1, IL13RA1, IL13RA2, IL15, IL15RA, IL16, IL18, IL18BP, IL18R1, IL18RAP, IL1B, IL1R2, IL1RAP, IL20RA, IL20RB, IL21R, IL24, IL27RA, IL2RA, IL2RB, IL2RG, IL32, IL33, IL4I1, IL6, IL6ST, IL7R, ILDR1, IMPA2, INA, INMT, IQGAP2, IRAK3, IRF1, IRF4, IRF7, IRF8, IRX3, ISG15, ISG20, ISLR, ITGA1, ITGA11, ITGA4, ITGA5, ITGAL, ITGAM, ITGAX, ITGB2, ITGB3, ITGB5, ITGBL1, ITK, ITLN1, ITM2A, IVL, JAM2, JAM3, JAZF1, JPH2, JSRP1, KANK2, KATNAL1, KCNE4, KCNJ15, KCNJ8, KCNMB1, KCTD12, KCTD15, KDELR3, KIF26B, KIF5C, KIFC2, KIR2DL4, KITLG, KLC3, KLF2, KLF5, KLF9, KLHDC7B, KLHL5, KLHL6, KLK11, KLK13, KLK5, KLK6, KLK7, KLRB1, KRT1, KRT13, KRT14, KRT16, KRT19, KRT20, KRT4, KRT5, KRT6A, KRT6B, KRT6C, KRT7, KRT8, KRT81, KRTCAP3, KRTDAP, L1CAM, LAD1, LAG3, LAIR1, LAIR2, LAMA2, LAMA3, LAMA4, LAMB2, LAMC2, LAMP2, LAMP3, LAP3, LAPTM5, LAT2, LATS2, LAX1, LAYN, LBH, LCK, LCN2, LCP1, LCP2, LDB2, LEAP2, LEF1, LGALS1, LGALS2, LGALS4, LGALS7, LGI2, LIF, LILRA5, LILRB1, LILRB2, LILRB3, LILRB4, LILRB5, LIMCH1, LIMS2, LIPA, LIPG, LIPH, LITAF, LIX1L, LMCD1, LMOD1, LNX1, LOX, LOXL4, LPL, LPXN, LRG1, LRIG1, LRP1, LRRC15, LRRC17, LRRC25, LRRC32, LRRC8C, LST1, LTA, LTB, LTBP1, LTF, LUM, LY6E, LY86, LY96, LYL1, LYN, LYPD6, LYVE1, LYZ, LZTS1, MAF, MAFB, MAGEA3, MAGEA4, MAL, MAL2, MALL, MAMDC2, MAMLD1, MAN1C1, MAOA, MAOB, MAP1A, MAP1B, MAP4K1, MAP7, MAPRE2, MARCO, MATK, MCAM, MCOLN2, ME1, MEF2C, MEI1, MEOX1, MEOX2, MFAP2, MFAP3L, MFAP4, MFAP5, MFGE8, MFNG, MGLL, MGP, MGST1, MGST2, MICAL2, MICB, MITF, MLLT11, MLPH, MMD, MME, MMEL1, MMP1, MMP11, MMP12, MMP13, MMP14, MMP2, MMP25, MMP28, MMP3, MMP7, MMP9, MN1, MNDA, MOXD1, MPEG1, MPP1, MRAS, MRC2, MRGPRF, MS4A1, MS4A4A, MS4A6A, MS4A7, MSC, MSLN, MSMB, MSN, MSR1, MSRB3, MST1, MSX2, MT1A, MT1E, MT1F, MT1G, MT1H, MT1M, MT1X, MT2A, MTHFD2, MUC16, MUC2, MUC20, MUC4, MX1, MXRA5, MXRA7, MXRA8, MYADM, MYBPC1, MYC, MYCN, MYEOV, MYH11, MYH14, MYL9, MYLIP, MYLK, MYO10, MYO1B, MYO1F, MYO1G, MYO5A, MYO5B, MYO7A, NADSYN1, NAMPT, NBL1, NCF1, NCF2, NCF4, NCKAP1L, NCOA7, NDN, NEDD4L, NEK6, NES, NEXN, NFAM1, NFE2, NFIL3, NFIX, NGFR, NID1, NID2, NINJ1, NINJ2, NKG7, NLRC5, NLRP3, NNMT, NOD2, NPAS2, NPC1, NPTXR, NR2F1, NR3C1, NR4A3, NRP1, NRP2, NT5E, NTN1, NUAK1, NUAK2, NXN, OAF, OAS2, OASL, OAT, OGFRL1, OGN, OLFM1, OLFM4, OLFML1, OLFML2A, OLFML2B, OLFML3, OLR1, OMD, OPTN, OR13A1, OSCAR, OSM, OSMR, OSR1, OSR2, OVGP1, OVOL1, OVOL2, OXCT1, P2RX1, P2RY10, P2RY13, P2RY14, P2RY6, PACRG, PADI3, PALLD, PAM, PAN2, PAPLN, PAPPA, PAPSS2, PAQR8, PARP14, PARP9, PARVB, PARVG, PCDH18, PCDH7, PCOLCE, PCOLCE2, PCP4, PCP4L1, PCSK5, PDCD1, PDCD1LG2, PDE4B, PDE9A, PDGFC, PDGFRA, PDGFRB, PDGFRL, PDLIM3, PDLIM4, PDLIM7, PDPN, PDZK1IP1, PDZRN3, PECAM1, PGM2L1, PGM5, PHF19, PHLDA1, PI16, PI3, PID1, PIGZ, PIK3AP1, PIK3C2B, PIK3CD, PIK3CG, PIK3R5, PILRA, PIM2, PIR, PITX1, PKIA, PKP1, PLA1A, PLA2G10, PLA2G2A, PLA2G2F, PLA2G4C, PLA2G4F, PLA2G7, PLAC8, PLAT, PLAU, PLAUR, PLCB2, PLCD1, PLCD3, PLCE1, PLCH2, PLCL2, PLEK, PLEKHA4, PLEKHA6, PLEKHA7, PLEKHG6, PLEKHH1, PLEKHO1, PLEKHO2, PLK2, PLN, PLOD2, PLS1, PLS3, PLSCR4, PLXDC2, PLXNB1, PLXNB3, PLXNC1, PLXND1, PM20D1, PMEPA1, PMP22, PNCK, PNMA1, PNMT, PODN, PODNL1, PODXL, PODXL2, POF1B, POPDC2, POSTN, POU2AF1, POU2F2, POU3F1, PPARG, PPFIBP2, PPP1R14A, PPP1R14C, PPP1R16B, PPP1R3C, PPP1R9A, PRAM1, PRDM1, PRELP, PREX1, PRF1, PRICKLE1, PRNP, PROM2, PROS1, PRR15, PRR16, PRRX1, PRRX2, PRSS21, PRSS3, PRTFDC1, PSCA, PSMB8, PSMB9, PSTPIP1, PTAFR, PTGDS, PTGER2, PTGFR, PTGIS, PTGS1, PTGS2, PTHLH, PTK6, PTPN13, PTPN22, PTPN7, PTPRC, PTPRM, PTPRR, PTX3, PVALB, PXDN, PYHIN1, RAB15, RAB23, RAB25, RAB27A, RAB31, RAB32, RAB33A, RAB3IL1, RAB7B, RAC2, RAMP1, RAMP3, RAP1GAP, RAPGEFL1, RARB, RARRES1, RARRES2, RASA3, RASD2, RASEF, RASGRP1, RASGRP2, RASL12, RASSF4, RASSF6, RBP1, RBP7, RBPMS2, RCAN1, RCAN2, RCN3, RCSD1, RECK, REEP2, REEP6, RELB, RENBP, RFTN1, RGL1, RGL3, RGS1, RGS10, RGS18, RGS2, RGS20, RGS4, RHBG, RHCG, RHOC, RHOD, RHOH, RHOJ, RHPN1, RIGI, RIN3, RNASE1, RNASE2, RNASE6, RNASE7, RND3, RNF128, RNF130, RNF144B, RNF19B, ROBO1, ROR2, RPL39L, RPS4Y1, RRAD, RRAS, RSAD2, RSPO3, RTN1, RUNX2, RUNX3, RUSC2, S100A10, S100A12, S100A3, S100A4, S100A5, S100A7, S100A8, S100A9, S100P, SAA1, SAA2, SACK1A, SACK1C, SACK1D, SACS, SAMD10, SAMD9, SAMD9L, SAMSN1, SASH3, SAT1, SBK1, SBSN, SCAP, SCARA3, SCARF2, SCD5, SCG5, SCIN, SCNN1B, SCNN1G, SCUBE2, SDC1, SDC2, SDCBP2, SDS, SECTM1, SELE, SELL, SELP, SELPLG, SEMA3A, SEMA3F, SEMA5A, SEMA6A, SEMA6B, SERINC2, SERPINA1, SERPINB1, SERPINB13, SERPINB2, SERPINB3, SERPINB4, SERPINB7, SERPINB9, SERPINE1, SERPINE2, SERPINF1, SERPING1, SERPINH1, SFMBT2, SFN, SFRP1, SFRP2, SFRP4, SGCA, SGCD, SGCE, SGMS2, SGPP1, SH2B3, SH2D1A, SH2D3C, SH2D4A, SH3BGRL2, SH3KBP1, SH3PXD2B, SH3YL1, SHH, SIGLEC1, SIGLEC10, SIGLEC12, SIGLEC15, SIGLEC9, SIRPA, SIRPG, SIT1, SLA, SLA2, SLAMF1, SLAMF6, SLAMF7, SLAMF8, SLC11A1, SLC12A8, SLC14A1, SLC15A3, SLC16A2, SLC16A5, SLC1A3, SLC1A4, SLC22A3, SLC22A5, SLC24A3, SLC27A2, SLC2A3, SLC2A5, SLC30A2, SLC38A4, SLC38A5, SLC39A14, SLC39A8, SLC40A1, SLC41A2, SLC43A3, SLC44A3, SLC44A4, SLC45A3, SLC46A3, SLC4A11, SLC6A14, SLC6A8, SLC6A9, SLC7A11, SLC7A4, SLC7A5, SLC7A7, SLC9A2, SLC9A9, SLCO2A1, SLCO2B1, SLFN11, SLIT2, SLITRK6, SLPI, SMAD6, SMOC2, SNAI2, SNAP91, SNCG, SNX10, SNX31, SOCS1, SOCS3, SOD2, SOD3, SORBS1, SORBS3, SORCS2, SORL1, SOX15, SOX18, SOX9, SP110, SP140, SPAG4, SPANXB1, SPARC, SPARCL1, SPECC1, SPHK1, SPI1, SPIB, SPINK1, SPINK4, SPIRE2, SPN, SPOCD1, SPOCK1, SPOCK2, SPON1, SPON2, SPP1, SPRR1A, SPRR1B, SPRR2A, SPRR2D, SPRR2F, SPRR2G, SRGN, SRPX, SSH3, ST3GAL4, ST3GAL5, ST3GAL6, ST6GAL1, ST6GALNAC5, ST8SIA4, STAB1, STARD13, STARD8, STAT1, STAT4, STC1, STEAP4, STK17B, STK32A, STOM, STRA6, STX11, STX2, SULF1, SULF2, SULT2A1, SUSD2, SUSD3, SVEP1, SYDE1, SYNPO2, SYT11, SYT17, SYT8, SYTL1, SYTL3, TAC3, TAGAP, TAGLN, TAP1, TAP2, TASL, TBC1D10C, TBX1, TBX2, TBX3, TBXAS1, TCEAL7, TCF4, TCF7L1, TCN2, TDO2, TEAD2, TEAD4, TEK, TESC, TFF1, TFF2, TFPI, TFPI2, TGFB1I1, TGFB2, TGFB3, TGFBI, TGFBR3, TGM1, TGM2, TH, THBS1, THBS2, THY1, TIMP1, TIMP2, TIMP3, TIPE2, TIPE3, TJP3, TLE2, TLE6, TLL1, TLN1, TLR1, TLR2, TLR6, TLR7, TLR8, TM4SF1, TM7SF2, TMC4, TMC7, TMC8, TMCC3, TMEM119, TMEM125, TMEM140, TMEM154, TMEM158, TMEM163, TMEM171, TMEM176A, TMEM176B, TMEM184A, TMEM200A, TMEM45A, TMEM45B, TMEM47, TMEM64, TMEM97, TMPRSS11D, TMPRSS2, TMPRSS4, TMSB10, TMT1A, TNC, TNF, TNFAIP2, TNFAIP3, TNFAIP6, TNFRSF11B, TNFRSF12A, TNFRSF17, TNFRSF18, TNFRSF19, TNFRSF1B, TNFRSF21, TNFRSF4, TNFRSF9, TNFSF10, TNFSF12, TNFSF13B, TNFSF4, TNFSF8, TNFSF9, TNNC1, TNNI2, TNNT1, TNNT3, TNS1, TNS4, TOB1, TOX, TOX3, TPD52L1, TPM1, TPM2, TPP1, TPPP3, TPSAB1, TPST1, TRAF1, TRAF3IP3, TRAK1, TRAM2, TRAT1, TREM1, TREM2, TRIM2, TRIM22, TRIM31, TRIM47, TRPS1, TRPV2, TSC22D3, TSHZ3, TSPAN12, TSPAN18, TSPAN2, TSPAN4, TSPAN5, TSPAN8, TTR, TTYH2, TUBA1A, TUBA4A, TUBB2A, TUBB2B, TUBB6, TWIST1, TWIST2, TXNRD1, TYROBP, UAP1L1, UBASH3A, UBD, UBE2E2, UBE2L6, UBTD1, UCHL1, UCN2, UCP2, UGT1A1, UGT1A10, UGT1A6, UGT2B15, UGT8, UPK1A, UPK1B, UPK2, UPK3A, UPK3B, UST, VAMP5, VASH1, VASN, VAV1, VAV3, VCAM1, VCAN, VEGFA, VEGFC, VENTX, VGLL1, VILL, VIM, VIPR1, VMO1, VNN2, VPREB3, VSIG2, VSIG4, VSNL1, VSTM2L, VWF, WAS, WBP1, WDR72, WIPF1, WNT11, WNT2, WNT5B, WNT7A, WNT7B, WSCD2, WWTR1, YWHAH, ZAP70, ZBED2, ZBP1, ZEB1, ZEB2, ZIC2, ZMYND15, ZNF114, ZNF365, ZNF385A, ZNF436, ZNF439, ZNF443, ZNF469, ZNF486, ZNF521, ZNF552, ZNF626, ZNF662, ZNF683, ZNF823, ZYX
